Gene lists read by software from the paper's tables and supplementary files (Rummagene). Names were converted to human gene symbols, whatever the organism studied; row order is not kept.

Genes (9): H2BC9 H3C10 H2AC20 MT3 H2BC13 EGR1 AQP10 H2AC16 ATF3
Column: biomolecules-14-00647.nxml-Table_2-Official_Gene_ID

Paper: PMC11201412
